Paper: PMC10237440
Gene lists read by software from the paper's tables and supplementary files (Rummagene). Names were converted to human gene symbols, whatever the organism studied; row order is not kept.

Column: noac286_suppl_supplementary_table_s3.xlsx-a_25-gene_RiBi_signature-Gene
Caption: gene signature produced by univariate/multivariate analysis of the TCGA RNASeq data (Supplementary Figure S1C, **Table S3A**)  Click here for additional data file
Genes (25): RPL7L1 NOL8 EXOSC7 UTP14A RIOK2 RPL35A WDR75 RPL26 IMP4 FCF1 EXOSC1 PIH1D1 PWP2 WDR46 NGRN RPS14 RPS21 ZNHIT3 RPS6 LYAR NVL RPSA RRP1 RPUSD3 KRI1

Column: noac286.pdf-6-Unnamed_6
Genes (16): BIK BAX BTG3 DAP3 BIRC3 DIABLO AIFM2 BMF ADD1 CASP9 ATF3 BCL2L2 CASP1 CFLAR BID BCL2L1
